Paper: PMC5916928
Gene lists read by software from the paper's tables and supplementary files (Rummagene). Names were converted to human gene symbols, whatever the organism studied; row order is not kept.

Column: 41598_2018_Article_24885.nxml--Gene
Caption: Green PCR Master Mix (Applied Biosystems, UK) and the primers are listed in Table **2**  PCR analysis: Genes and primer sequencesCD73CD90CD105ALPBSPCOL1A1GAPDH
Genes (5): COL1A1, GAPDH, IBSP, NT5E, THY1
